Paper: PMC11928833
Source: Rummagene, which extracts columns of genes from supplementary tables. Genes are given as human symbols even where the study used another organism, and not in the table's order.

Column: mmc1.docx-0-ABL1
Genes (65): AKT2 ARFRP1 ASXL1 AURKB BBC3 BCORL1 BRIP1 CBL CD276 CD79B CDKN1B CLTC CTCF CYP2D6 DNMT3A EGR3 EPCAM ERBB3 ESCO2 EZR FBXO11 FGFR1 FOXA2 GAS6 GNAQ GTF2I H1-5 HLA-DOB HLA-E IDH1 IL7R ITK KEL KMT2D LRRK2 MALT1 MAX MGA MSH6 MYD88 NFE2L2 NPM1 NTRK2 PARP3 PDK1 PIK3CG PMS2 PPP6C PTPN1 RAC1 RAF1 RHEB RPL22 SAMHD1 SETBP1 SIN3A SMC1A SPEN SUFU TENT5C TLR4 TNFSF18 TSHZ2 VEZF1 ZNF703

Column: mmc1.docx-0-ABRAXAS1
Genes (65): AKT3 ARHGAP35 ASXL2 AXIN1 BCL10 BCR BTG1 CCND1 CD28 CD80 CDKN2A COP1 CTLA4 CYSLTR2 DNMT3B EIF1AX EPHA1 ERBB4 ESR1 FANCA FBXW7 FGFR2 FOXL2 GATA1 GNAS H1-2 H3-3A HLA-DPA1 HLA-F IDH2 INHA JAK1 KIF5B KNSTRN LTK MAP2K1 MCL1 MGMT MST1R MYO18A NFE2L3 NRAS NTRK3 PAX5 PHF6 PIK3R1 PNP PRDM1 PTPN11 RAD21 RARA RHOA RPL5 SDC4 SETD2 SLAMF7 SMC3 SPINK1 SUZ12 TERT TMEM127 TNFSF4 TSHZ3 VHL ZRSR2

Column: mmc1.docx-0-ACTG1
Genes (64): ALK ARHGEF12 ATM AXIN2 BCL11B BIRC2 BTG2 CCND2 CD38 CD86 CDKN2B CRBN CTNNA1 DAXX DOT1L EIF4A2 EPHA2 ERCC1 ETNK1 FANCC FGF10 FGFR3 FOXO1 GATA2 GNB1 H1-3 H3-5 HLA-DPB1 HLA-G IFITM1 INPP4B JAK2 KIT KRAS LYN MAP2K2 MDC1 MITF MTAP MYOD1 NFKBIA NRG1 NUP93 PAX8 PHOX2B PIK3R2 POLD1 PRF1 PRKACA PTPN2 RAD50 RASA1 RICTOR RPS6KB1 SDHA SETD3 SLC34A2 SMO SPOP SYK TMPRSS2 TOP1 TYK2 VTCN1

Column: mmc1.docx-0-ACVR1
Genes (65): ALOX12B ARID1A ATP11B AXL BCL2 BIRC3 BTK CCND3 CD44 CDC73 CDKN2C CREBBP CTNNB1 DCUN1D1 DTX1 ELF3 EPHA3 ERCC2 ETV1 FANCD2 FGF12 FGFR4 FOXO3 GATA3 GPS2 H2BC5 HAVCR2 HLA-DQA1 HNF1A IFITM3 INPPL1 JAK3 KITLG LAG3 MAF MAP2K4 MDM2 MKNK1 MTOR NAV3 NKX2-1 NSD1 NUTM1 PBRM1 PIGA PIK3R3 POLE PRKAR1A PRKCI PTPRD RAD51 RB1 RIT1 RPTOR SDHAF2 SF3B1 SLC3A2 SNCAIP SPRED1 TAF1 TET1 TNF TP53 TYRO3 WT1

Column: mmc1.docx-0-ACVR1B
Genes (64): AMER1 ARID1B ATP6AP1 B2M BCL2L1 BLM BTLA CCNE1 CD48 CDH1 CEBPA CRKL CUL3 DDR1 DUSP22 EML4 EPHA7 ERCC3 ETV4 FANCG FGF14 FH FOXP1 GATA4 GREM1 HDAC1 HLA-A HLA-DQA2 HOXB13 IGF1R INSR JUN KLF4 LATS1 MAGEA1 MAP3K1 MDM4 MLH1 MUC16 NBN NKX2-8 NSD2 P2RY8 PCBP1 PIGF PIM1 POLQ PRKN PTPRK RAD51B RBM10 RNF43 RRAS2 SDHB SGK1 SLX4 SOCS1 SRC TAS2R38 TET2 TNFAIP3 TP53BP1 U2AF1 XPO1

Column: mmc1.docx-0-ACVR2A
Genes (64): ANKRD11 ARID2 ATP6V1B2 B4GALT3 BCL2L11 BMPR1A CALR CCNQ CD58 CDK12 CFTR CRLF2 CUL4A DDR2 DUSP4 EMSY EPHB1 ERCC4 ETV5 FANCI FGF19 FLCN FRK GATA6 GRIN2A HDAC2 HLA-B HLA-DQB1 HRAS IGF2 IRF1 KDM5A KLF5 LATS2 MAGEA12 MAP3K13 MED12 MLH3 MUTYH NCOA4 NKX3-1 NSD3 PAK1 PCNA PIK3C2B PLCG1 POT1 PRSS1 PTPRO RAD51C RECQL ROBO1 RSPO2 SDHC SH2B3 SMAD2 SOS1 SRSF2 TBL1XR1 TGFB1 TNFRSF14 TP63 USP9X XRCC1

Column: mmc1.docx-0-ACVRL1
Genes (64): APC ARID3A ATR BACH2 BCL2L2 BRAF CARD11 CD160 CD69 CDK4 CHEK1 CSF1R CUX1 DDX3X ECT2L EOMES EPHB4 ERCC5 ETV6 FANCL FGF23 FLT1 FUBP1 GID4 GRM3 HDAC3 HLA-C HLA-DQB2 HSD3B1 IKBKE IRF2 KDM5C KLHL6 LCK MAGEA3 MAPK1 MEF2B MPL MYB NCOR1 NOTCH1 NT5C2 PAK5 PDCD1 PIK3C2G PLCG2 PPARG PRX PTPRS RAD51D RECQL4 ROS1 RTEL1 SDHD SH2D1A SMAD3 SOX17 STAG2 TBX3 TGFBR1 TNFRSF18 TPM3 VAMP2 XRCC2

Column: mmc1.docx-0-AGO2
Genes (64): APEX1 ARID4A ATRX BAGE BCL6 BRCA1 CARM1 CD22 CD70 CDK6 CHEK2 CSF3R CXCR4 DICER1 EED EP300 EPHB6 ERF EWSR1 FANCM FGF3 FLT3 GABRA6 GLI1 GSK3B HDAC4 HLA-DMA HLA-DRA ICOS IKZF1 IRF4 KDM6A KMT2A LEF1 MAGEA4 MAPK11 MEN1 MRE11 MYC NEK11 NOTCH2 NT5E PALB2 PDCD1LG2 PIK3CA PLK1 PPM1D PTCH1 PTPRT RAD52 REL RPA1 RUNX1 SESN1 SHOC2 SMAD4 SOX2 STAT3 TCF3 TGFBR2 TNFRSF4 TSC1 VAV1 YAP1

Column: mmc1.docx-0-AJUBA
Genes (64): AR ARID4B ATXN2 BAP1 BCL9 BRCA2 CASP8 CD244 CD74 CDK8 CIC CSNK2A1 CYLD DIS3 EGFR EP400 EPPK1 ERG EZH1 FAS FGF4 FLT4 GAGE1 GNA11 GSTM1 HDAC6 HLA-DMB HLA-DRB1 ICOSLG IKZF3 IRF8 KDR KMT2B LIFR MAGEC2 MAPK3 MERTK MSH2 MYCL MYO18A NF1 NOTCH3 NTHL1 PARP1 PDGFRA PIK3CB PMAIP1 PPP2R1A PTEN QKI RAD54B RELN RPA2 RXRA SESN2 SHQ1 SMARCA4 SOX9 STAT5B TCF7L2 TNFSF11 TSC2 VEGFA ZFHX3

Column: mmc1.docx-0-AKT1
Genes (64): ARAF ARID5B AURKA BARD1 BCOR BRD4 CBFB CD274 CD79A CDKN1A CIITA CTAG2 CYP17A1 DNAJB1 EGR1 EPAS1 ERBB2 ERRFI1 EZH2 FAT1 FGF6 FOXA1 GALNT12 GNA13 GSTP1 HGF HLA-DOA HLA-DRB5 ID3 IL6 IRS2 KEAP1 KMT2C LIMK1 MAGOH MAPK8IP1 MET MSH3 MYCN NF2 NOTCH4 NTRK1 PARP2 PDGFRB PIK3CD PMS1 PPP2R2A PTK6 RAB35 RAD54L RET RPA3 RYBP SESN3 SIK1 SMARCB1 SPATA2 STK11 TEK TIPARP TNFSF14 TSHR VEGFB ZNF217
